Source: Rummagene, which extracts columns of genes from supplementary tables. Genes are given as human symbols even where the study used another organism, and not in the table's order.

Genes (14): PDHA1, GAPDH, HK2, COL3A1, DLAT, PFKFB3, COL1A1, CS, FN1, PKM, LDHA, IDH1, DLD, PGK1
Column: main.nxml-Table_1-Genes

Paper: PMC11287005
